Paper: PMC12294545
Source: Rummagene, which extracts columns of genes from supplementary tables. Genes are given as human symbols even where the study used another organism, and not in the table's order.

Column: genes-16-00733.nxml-Table_8-Gene
Genes (18): GLP2R TNFSF12 NTN1 ATP1B2 TP53 PIK3R6 KCNN3 ADAR SETBP1 CD68 EIF4A1 DHRS7C TNFSF13 SOX15 EFNB3 WRAP53 PIEZO2 SHBG
